Paper: PMC6453927
Gene lists read by software from the paper's tables and supplementary files (Rummagene). Names were converted to human gene symbols, whatever the organism studied; row order is not kept.

Column: 42003_2019_339_MOESM9_ESM.xlsx-Data_6-Unnamed_4
Caption: GUGC24. We examined the results obtained for these SNPs in our meta-analysis (Supplementary Data **6**)  Supplementary Data 6
Genes (16): A1CF ABCG2 BAZ1B GCKR HLF HNF4G IGF1R INHBC NRXN2 ORC4 OVOL1 QRICH2 SLC17A1 SLC22A11 TRIM46 UBE2Q2

Column: 42003_2019_339_MOESM10_ESM.xlsx-Data_7-Unnamed_4
Caption: at 59 loci (Fig. 3), of which 15 were novel. Shown in Supplementary Data **7**  Supplementary Data 7
Genes (40): A1CF ABCG2 B4GALT1 BCAS3 BICC1 CCDC18 CPS1 CUX2 DACH1 GCKR GNAS HLA-DQB1 HLF HNF4A HNF4G IGF1R INHBC INSR KIAA0319 LRP2 MLXIP MLXIPL MXD3 MYO9A NRG4 ORC4 PNPLA3 PSORS1C1 QRICH2 RAI14 SHLD2 SLC16A9 SLC17A1 SLC2A9 TFDP2 TM4SF4 TRIM46 USP2 USP34 ZBTB4

Column: 42003_2019_339_MOESM5_ESM.xlsx-Data_2-Unnamed_4; 42003_2019_339_MOESM4_ESM.xlsx-Data1-Unnamed_4
Caption: of these sentinel SNPs for each population in 1000 Genomes phase 3 (Supplementary Data **2**)  Supplementary Data 2
Genes (23): ABCG2 BCAS3 BICC1 CUX2 GCKR HNF4A HNF4G IGF1R LRP2 MLXIPL MUC1 NFAT5 NRXN2 PDZK1 PNPLA3 SBF2 SESN2 SHLD2 SLC17A1 SLC2A9 TM4SF4 USP34 ZNF318

Column: 42003_2019_339_MOESM8_ESM.xlsx-Data_5-Unnamed_2
Caption: 76 negatively correlated genes whose expression level is decreased by SUA-increasing alleles (Supplementary Data **5**)  Supplementary Data 5
Genes (109): ABCC10 ADAM15 ATAD1 ATP6V1G2 ATRAID BAZ1B BCL7B BICC1 BTN2A2 C6orf15 CCHCR1 CCNE2 CDSN CFAP299 CLEC18A CLEC18C COMMD2 COMMD4 CRIP3 DBN1 DOK3 EFNA1 ENTREP3 EXOSC6 FDPS FGFR4 FNDC4 GBA1 GCKR GLUD1 GNL3 GPN1 GTF2IRD1 H1-2 H2BC1 HCN3 HLA-B HNF4A IGF1R INTS8 ITIH4 KRTCAP3 LMAN2 LRRC73 MAN2C1 MEA1 MICA MICB MLXIPL MSTO1 MTX1 MUC1 MUSTN1 MXD3 NDUFAF6 NEK4 NRBP1 NT5DC2 NUTM2A PBRM1 PDPR PDZK1 PHF7 PKD2 PKLR PNPLA3 PPM1G PRELID1 PSORS1C1 PSORS1C2 RAB24 RFT1 RGS14 RIT1 RPL7L1 RPP25 RUSC1 SAMM50 SCAMP2 SFMBT1 SHLD2 SLC17A1 SLC17A3 SLC17A4 SLC22A7 SLC2A9 SLC50A1 SLC5A6 SNCB SNUPN SNX17 STIMATE TBL2 TBX2 THBS3 TM4SF4 TP53INP1 TRIM38 TRIM46 TRIM50 USP34 VPS37D WDR1 WWP2 WWTR1 XPO1 YY1AP1 ZBTB12 ZNF318

Column: 42003_2019_339_MOESM6_ESM.xlsx-Data_3-Unnamed_4
Caption: single-nucleotide polymorphisms (SNPs) with the lowest P values for SUA at each of the **3**  Supplementary Data 3
Genes (16): ABCG2 BCAS3 BICC1 CUX2 GCKR HNF4G IGF1R LRP2 MUC1 NRXN2 SBF2 SHLD2 SLC17A1 SLC2A9 USP34 ZNF318

Column: 42003_2019_339_MOESM7_ESM.xlsx-Data_4-Unnamed_15
Caption: of SESN at the 1p35.3 locus and PNPLA3 at the 22q13.31 locus (Supplementary Table **4**)  Supplementary Data 4
Genes (25): ATP6V1G2 C6orf15 CCHCR1 CDSN COMMD2 DBN1 DOK3 FGFR4 HLA-B HNF4A LMAN2 MICA MICB MXD3 PNPLA3 PRELID1 PSORS1C1 PSORS1C2 RAB24 RGS14 SAMM50 SNCB TM4SF4 WWTR1 ZBTB12
